Paper: PMC7171861 (part 1 of 2)
Source: Rummagene, which extracts columns of genes from supplementary tables. Genes are given as human symbols even where the study used another organism, and not in the table's order.

Column: 40104_2020_442_MOESM1_ESM.xlsx-Table_S5-Unnamed_8
Caption: unrelated Meishan and 29 Duroc pigs. The mapped read depth ranged from 6.08 to **1**  Additional file 1 Table S1. Overall details of all pigs and their classification. Table S2. Overview of deletions for two pig breeds. Table S3. Overview of duplications for two pig breeds. Table S4. Detection of CNVRs in Meishan population. Table S5. Overview of CNVRs for Meishan population. Table S6. Detection of CNVRs in Duroc population. Table S7. Annotation of all the CNVRs for Meishan and Duroc pigs. Table S8. GO Enrichment Analysis for CNVR gene set by PANTHER. Table S9. KEGG and GO Enrichment Analysis for CNVR gene set by KOBAS. Table S10. Overview of given CNVRs only found in Meishan pigs. Table S11. CNV types of individuals on AHR CNV in four pig breeds
Genes (1430): MRPL49, GBX1, SHH, AKAP10, CLPTM1, ERGIC1, TTYH2, PCDH9, HBM, GRID2IP, EDIL3, MRPL45, PTPRE, MACC1, SLC22A23, B3GALT1, ZBTB20, WDR4, C2CD2, EN2, CD79A, IL21, RAX2, CADM2, LSAMP, ANKRD54, SIRAL2, DNAJB6, SPAG1, GPR162, TMEM151A, ZNF329, SYNGR1, CDA, DENND2A, MYO7A, FAM234A, DSP, KLHDC4, CEP63, CACNA2D3, SAG, GPR158, ORMDL3, MMP16, HS3ST4, VSTM1, ZDHHC20, ZNF622, SYCE3, CACHD1, MPHOSPH8, INCENP, ROBO1, ESR2, PRPSAP1, CDIP1, PICALM, FKBP6, SRP9, KRT14, FLYWCH2, MOB2, C2, AXIN1, FMO2, TMEM63A, BEGAIN, GPR157, NBAS, PLD6, PIK3R5, RNF216, UBASH3A, VPS53, NSUN4, ARHGEF1, SSBP3, NMRAL1, SPECC1, MEOX2, FOXK1, SLC2A9, UBE2D4, PPP6R2, GPSM3, CNTN4, ALX4, GTF3C2, EPHX2, NRG3, GSE1, MIGA1, RNF144B, FCHSD2, CNNM4, GJC1, IRX4, THRA, IL4R, TP53BP2, C4orf17, SRCIN1, ZNF606, KDM6B, HTT, RRBP1, SLC15A1, PLBD2, ASCL5, RELB, HECTD4, EPHB2, ZSCAN25, CLTB, NPC1L1, TCF23, ACOT4, SHISAL1, ASIC4, ITGAM, PEX14, SLC52A3, HMGXB3, SEZ6, RIN3, IL34, PFKFB3, EPS8L1, CACNB1, RGS9, PLVAP, CPT1A, UXS1, TSPAN11, GORAB, DCC, SKI, STX8, MDFIC, SYNE3, IL21R, TBXT, DNAJC22, SLC35E2B, SETD3, SYVN1, MAST3, NKAIN2, MEIS2, ATP2C2, NUPR1, CCS, SLC38A12, DNAH11, COL22A1, BCAT2, FAM117A, LATS2, GINS2, IFT140, CTNS, SEMA6D, GRM1, PRDM15, PRKCSH, CRBN, SLC44A2, L3MBTL2, TBX19, ADGRA1, WDR83OS, BMP6, AK6, ASIC2, SPTBN2, APC2, ARFGAP3, CFAP74, TBCD, LYL1, THBS2, TRHDE, CCDC125, RSAD1, CLVS2, CHRNG, ADGRL2, DECR2, SPATA18, GOLGA7, ZMYM2, TFR2, RAB11FIP4, ZEB1, POLR2E, ZER1, PPP6R3, PHF1, EIF2AK1, RANBP6, CNOT9, CTPS1, URB1, NLRC5, MED25, EIF3M, STK10, SPMIP1, IGF1, IGFBP4, MSRB3, UNK, OR1D5, TNFRSF19, TMEM138, NDEL1, SPATA16, NFATC3, GDA, RTF2, SLC17A7, PBX2, BFAR, TRHR, SESTD1, UBE2O, ATXN2L, THSD7B, MROH2A, ARHGAP35, NEUROD2, PADI2, TAF4, RAB11FIP3, LMNB1, LLGL2, TNFSF4, PDX1, AFMID, TRIM3, SLC9A3, AFDN, RNLS, ADAMTS16, CYTH3, MRPS23, FAM240B, ASRGL1, WDR25, PHGDH, PGAP1, GALK2, HGS, SBF1, DLG4, SMYD3, XPO6, GPC6, PTPRD, LRRC25, COL5A3, NUDCD3, ABL1, CHD1L, POLRMT, FHL2, INTS1, FCGRT, TMCC2, ADGRB2, DBNDD2, RTN4RL2, TSKS, TMEM88, IQCK, CNTNAP5, SLC8A2, DNAJC11, SHISA9, LUC7L, MMP25, ABCG2, SNAP47, RAB29, PLEKHA1, PIK3C2B, AHCTF1, CAMSAP2, KCNAB1, LASP1, ADCY3, FAM171A2, FBXO47, ABCC3, MET, SCNN1B, MORC1, KIAA0513, RAVER2, TUB, SUCNR1, COX4I1, USP53, VARS1, RAC1, ACTG1, C1QTNF12, VIPR2, NTN1, LAMC3, FOXP2, BAIAP3, CXXC5, HSF1, DLX2, GLI2, MRPL12, ATP12A, SHANK2, DEDD2, TESMIN, GNG8, AGO2, DYNLT2, ANKLE1, FER, GNAS, OLA1, EIF4E2, NRXN1, HMCN2, SNU13, ADI1, DKK2, TMEM53, ZNF205, CHODL, ABHD12, CCDC85A, INPP5D, LRP1B, HK3, TTLL7, CEP89, ERMARD, ARHGAP27, PTAFR, PPP1R1B, GCSAML, FANK1, LRRC4B, ABCC1, CEP164, AADAT, PLSCR1, DYNC2I2, RAI1, WDR1, WIPF3, PAAF1, WDR93, ANGPTL4, NXN, SLC37A1, MIX23, MRPL4, TRABD2B, GNAT3, SPATS1, NXNL1, ANXA6, ZEB2, NPHS1, SORCS2, USP10, MAP3K4, SACS, PJA2, UNCX, CHL1, SDK1, ARMH1, WNT5B, MAD1L1, ABHD8, GALNT9, PCDHAC2, RNF220, FHIT, EPHB6, AKAP1, MARK4, CASZ1, DNAJB13, OSBPL10, CD4, SNX8, GLIS3, PGR, AGMO, BRSK2, SEMA6B, UVRAG, SLC37A3, DLGAP1, DIS3L2, CSNK1G2, NELFA, SCRT1, GKAP1, SPOCD1, HOXA5, GXYLT2, LDLR, PDE4B, NPHP4, C8orf34, FBXO46, SOX9, CFAP61, NPRL3, CCM2, FLT3, ADIG, SLC26A7, STARD3, KMT5B, SULT4A1, C9orf85, UIMC1, RORB, PTK2, TNIP1, UBXN4, CHFR, ASGR2, RBMS3, CLIP3, PRKRIP1, EIF4A3, ZNF473, LRRTM3, SEMA3A, UBE3C, HOXB5, DNM3, NLGN1, SUSD4, RBBP8NL, SPATA20, GAN, RASSF5, PRKACB, CLCN7, ATP4A, GAP43, WASF3, GID8, ANK1, ARMC7, EP400, CISD3, NAALADL2, SCLY, INAVA, CERK, CNN1, PITPNA, SATB2, TUSC3, SHISA5, CAPNS1, RECQL5, PSMC3, FBLIM1, PLXDC1, POLE, ADAP1, PRCC, CDK14, TRIM72, ANGPT1, PRR12, ALOX12B, PLA2G6, GP1BA, NCKAP5L, IL2RA, CRYGN, TAFA5, SFMBT2, LTBP1, OR11H6, LY86, AGBL4, SLC6A19, SAE1, UPK3A, RGCC, CFAP65, EMC2, ATP8B4, VPS41, VRK3, EDDM13, CLDND1, LUZP2, TEKT1, ETHE1, RPL26L1, TRUB2, EAPP, CTNNBIP1, DLG2, DPYD, ILF3, FGF12, SP3, HBZ, GPR160, AGER, ZNF704, DNAJB2, NOL4, MIDN, SART1, SHOC1, GPRC5C, LPP, PIK3R6, RIMS3, FBXL19, CCDC126, CTNNA3, ARHGAP33, SMARCD3, CLDN4, LRRC56, GRIP1, SOX8, GALNT13, CDH8, RHOF, NCOR2, NOVA2, MVP, GPAM, ZC3H3, RYR2, IGSF10, GAA, CYP2F1, ENDOU, TACC2, GTF2IRD1, CES5A, MDFIC2, JAKMIP2, RGS12, DENND10, LITAF, PRRC2B, AP2A2, TMEM222, DIO2, OLFM1, IL1R1, SLC43A2, BECN2, JMJD4, CMSS1, RIPK4, BCL3, ITPA, TTC7A, RTN2, ACOX3, NARF, GTPBP8, ZC3HAV1L, MTOR, TTC1, SLCO4A1, MLLT6, PPARGC1B, ANKRD2, UBTF, ANKRD11, MFAP2, NLRP3, ARHGEF10L, KANK2, PRRG2, TBX3, BRD3, LETM1, EIF3B, MMEL1, PARK7, NR5A2, SLC8A1, POU2F2, ZNF423, DAZAP1, TOP3A, CELSR1, PBX4, TRMT6, NSMCE1, ACVR1B, ITPK1, VWA3A, FAM53B, ADGRL1, COMT, PMS2, UBFD1, LGR6, CTSA, CIZ1, ZNF22, CARD10, DAB2IP, DYNC2I1, NCF1, DAGLB, PEX11A, WDR37, CAPN8, FMO3, SCPEP1, TMEM125, CD164L2, NTNG2, GNPTG, BPIFB3, EVL, DTX3, RCN3, COG7, EVC2, GPER1, EVA1C, NKD1, TALDO1, RBKS, CPAP, S100PBP, GPX4, AGPAT4, LYAR, NFIC, SLC22A1, SMG1, LRRIQ3, SMARCB1, PSEN2, BARHL1, WNK2, IFT88, TECPR1, IFI30, DDX11, NOL10, PDE6A, MACROD2, EPHA6, PITX2, TRIM8, RNASE1, CAMK2D, SLC25A13, ANKRD55, KRT5, GATA3, EBF4, CHRAC1, ADARB1, RUNDC3B, DYSF, WDR5, RIOK1, OR2B11, FBH1, KCMF1, SGCA, HGF, RND1, NXF1, MYBPC2, GRIP2, OR2S2, MEX3A, CDH4, RGMB, SYNGAP1, TYK2, TK1, UNC5A, GSTA1, ADCY9, TRIO, RNF223, HOXC13, TRPM3, CNPY3, LIFR, PGLYRP3, KIF5A, SMTNL2, RPS5, DNM2, RFX7, OR52E4, NUP188, MYADM, WWC1, HLCS, TSEN34, FMO1, CARD11, OR7E24, PPFIA1, CYB561A3, C17orf113, EMILIN2, VAV1, OR5C1, TBL2, MYO9B, TEX14, RAP1GAP2, GGA2, PHC3, SBK2, AANAT, FAM227B, BLVRA, TMEM63B, ZNF592, PPL, PHF13, CNTN5, FGF17, ROBO2, BEST1, CCDC85C, VSTM2B, C8orf88, TREH, PDE2A, CNMD, STK24, MECOM, SACK1H, ECEL1, PACC1, UBOX5, TCERG1L, FZD2, PTPRS, THSD8, PRRX1, RAB40B, MGAT5B, RANGRF, CLSTN1, KICS2, SLC5A6, MIGA2, PDZD8, ASF1B, TUBG1, CCND3, GUCA1B, HMOX2, HBB, PHACTR3, LAMP1, QTMAN, PDAP1, FANCL, SLC26A9, RPL7A, FAM221A, PTK7, DNAH17, GSG1L, STX1B, PLTP, PTPRH, VWF, MIPEP, BAIAP2, ARC, HERPUD1, PRDM16, RPS6KA2, KATNIP, MBNL2, PLCG2, PGM5, ADD1, CAPN11, VPS16, TTLL8, ACTB, QSOX1, SPACA6, EFHD1, PRDX5, TRPM4, ATP11A, MVB12B, JAKMIP1, FANCA, PTMA, AOC1, INSRR, LIF, PPP6R1, BNIP3, TNS3, PDE9A, NUDT16L1, MFSD11, SEC14L1, RHPN2, PGPEP1, USP30, ALPL, SREBF2, ATP8A2, ARSG, GFRA2, USP48, CNTN6, ETV1, PHRF1, GTF3C1, COL9A3, NT5C, ACOX1, SLC66A3, TRMT44, CRYBA1, TMPRSS9, ZNF250, ZNF800, MROH1, GRM7, KAT5, PLXNA2, KYNU, JMJD1C, SOX6, SETD1A, LIG1, CNTN2, CCDC61, PARPBP, PPP1R14A, SLC44A4, CAMK2B, MAPK15, FAM193A, ITGAL, PCGF3, KLHL1, CARS1, FAM13C, BCL2L12, FRMD5, GRIK5, ZNF536, FADS3, LHPP, EBF2, HOXA11, AIF1L, BRD1, ELL, CHRM2, CALY, ZFR2, MGRN1, RNPC3, SLC17A8, TEKT3, CCDC137, BRI3, ZBTB46, KLK12, MEF2D, ULK2, LPCAT4, KCNH7, EBF3, ZDHHC4, FKRP, SSTR2, RADIL, FNBP1, NR2F2, ACO2, PTPRN2, STXBP1, VOPP1, BBOX1, ICAM3, GRB10, RAB37, GNGT1, CHRND, SOX13, KIF21B, SUCLG2, SETX, ALOX15B, TG, CENPW, IL12RB1, TNFSF18, KIAA0930, ACTN1, PHYHIPL, PNKD, PLAAT5, SLC12A3, MINK1, PEX5L, DNASE1, POLR2F, C4orf33, LMNA, SAP30BP, SUFU, ITPRID1, AK7, NUP214, STAT3, MKX, TBC1D22A, TGM2, ARAP1, SUN1, NDST4, HSPA12B, ANKS1B, KIFC1, KIF26B, DTHD1, ZNF37A, GMDS, PDIA6, RSRC1, PRKG1, KPNA7, COPG2, TMC5, EML1, UHMK1, PLCD4, PRKCG, PRKAR1B, MAN2B2, TXNDC5, ATRNL1, PTPRK, WNT6, FAM163B, TTLL11, SGCZ, EEF2K, GABRG3, KCNIP4, NUDT3, C11orf97, RNF157, MSANTD1, PHACTR1, HROB, FBXO36, IZUMO2, KIAA1549, UBE2V2, SULT2B1, KCTD17, CUL9, SLC39A7, YY1, IRF8, RAB3C, HHLA2, SUMO3, ATXN10, SLC38A8, KIF1A, SDE2, PRSS27, LPO, KLK13, KCNH5, PTPRQ, VAV3, DAPK3, SAFB2, WDR62, RETSAT, PSTPIP1, NQO2, BCAS4, AMZ1, CHLSN, FOSL2, RAMP1, NRXN3, RIC8B, CUL3, PLAAT3, RNASEH2A, RNF180, SMAD7, CUX1, MAZ, CRACR2B, FAM135B, ADGRB3, RETREG3, GCK, ITGA2B, TFAP2A, RPTOR, ENDOV, ALDH1A2, KLK5, SLC67A1, KCNC3, TMPRSS6, HS3ST2, SLC25A42, SNX9, ARHGAP26, FBXL14, ASPDH, SYT3, SLC7A11, ZNF777, STIM1, AGAP1, KISS1, ST8SIA4, CLMN, OR10A7, SMG6, BANP, TMEM147, DHTKD1, PANX2, RPLP2, PKN3, PMEPA1, U2AF2, BCAR3, TAFA4, TESPA1, DGKB, DESI1, SPAG9, KIF14, AGPAT3, CELF4, NEDD8, RBM17, TRPV5, OR6C2, HNRNPL, CAGE1, RPGRIP1, TRMT112, GHR, ALDH1A1, LMTK2, IFT38, TEAD3, ALCAM, CAPN1, PIPOX, GPR35, BLOC1S4, ITGAE, CDH23, PDE4DIP, EDDM3B, FSHR, SMOC2, LRRFIP1, FGFRL1, ZNF618, PRC1, THSD7A, DPYS, SLC39A11, DNMT3A, BPIFB4, NME1, HPSE2, CAPN2, SNX15, DRC11L, NME7, DHDH, FAM174A, KLK7, TRRAP, ZNF783, AUTS2, MIIP, BABAM2, ARHGAP23, IFT54, KIAA1549L, OR4B1, TCFL5, SCUBE1, EML5, USP22, NEGR1, PARD3B, NPAS1, TAFA1, NXPH1, CYBC1, NSD2, TBXA2R, CDH15, INPP5A, EXOSC10, TRAPPC9, FAM3B, SVOPL, ITPR3, NUB1, CAMTA1, CFAP52, CNEP1R1, PRP4K, ACSF2, HUNK, AFAP1L1, ARMC9, RAD54L, SLC25A11, GOLGA5, CACNG3, APBB1, SSBP2, NUCB1, CHP2, KLHL30, RXRB, GNB1, CELF1, ITLN2, THEMIS, SYNPR, RGS11, MGMT, SLIT2, RABEP1, EEA1, ARAP2, OSBPL2, CACNA1I, ZFHX3, BCL11A, MOGAT2, CCDC196, FAM53A, DUSP15, CEP43, HDAC4, PCDH7, SYT9, NCF2, PDPK1, ZC3H4, LRRC71, OR2G2, EXOC7, DDX23, KCNK3, ALDH3A1, TEAD4, ST3GAL1, KIF3C, CADM3, DDRGK1, ANKRD24, GPATCH1, OSBPL5, CFAP20DC, NDFIP1, PRKCZ, SGF29, PIK3C3, AACS, CA10, ACOT7, ZSWIM9, CTBP2, LRRC46, ARB2A, TSPAN9, IQCE, ATP6V1C2, ARPC1B, LMOD1, TLR4, SUGP2, CCDC42, MYH14, DMAC2, SLIT1, GTF2I, MEIOB, MTUS2, DRC1, PLXNC1, MATK, KLK14, KLKB1, ABCD4, JUP, SLC43A1, CTBP1, PELP1, ZNF274, MSI2, BCL11B, DEAF1, CERS4, SRRM3, ADGRG5, NRG1, C16orf89, GABRA1, GOLGA7B, PRXL2B, POMT1, KCTD6, CATSPERT, WFDC1, UNC13C, GLP1R, PRMT1, DGKD, DPP6, SDHB, SPNS3, DMRTC2, VDAC1, JPT1, DCAKD, EGFR, KCNAB2, FBRSL1, CDH22, GALNTL5, TMEM242, OGDH, TMEM94, CLDN10, GALP, HPCAL1, KCNQ1, MYL11, FGFR3, ZFAND2A, XIRP2, MED24, NUP58, CTTNBP2, ERC2, NOSIP, DCUN1D2, CDYL, VASP, SOCS3, ANO3, ATG16L1, TCF25, SH3GLB2, ZNF804A, NOL4L, DNAJC24, ASNS, ERCC2, KCNC1, POMGNT1, PRKCA, PHF21B, OR52E5, SCAF4, UBN1, GBE1, PARP4, SH2B2, RRP12, ONECUT3, CSTA, UCP2, TSPAN18, PCDHB7, FILIP1L, FBLN1, IL36R, SMIM17, PICK1, THOP1, ADARB2, CACNG7, CCDC138, TSPEAR, INTS15, SAP18, HOXC11, HCN1, GPR156, ANKRD40, PLPPR1, CACNA1S, MMP28, CPNE4, COL11A2, SYT7, OR4D10, SFXN4, PSMB3, THAP4, LAPTM4B, SMC1B, PAX7, PRRT1B, CFAP77, MBNL1, CRADD, NRN1, CYTH1, RNF115, NAV1, STK32C, VPS35L, GSDMC, ABAT, RAB7B, NDUFA10, OR56A1, DPH6, FARP2, PCP2, CMIP, LNX2, KCND3, G6PC1, PRKCB, NUP85, ACER3, MNAT1, NCBP3, MDGA2, PARD6B, NGEF, ZNF304, RBM38, RALYL, FEZF2, CA11, PRSS56, AXL, ACBD6, PCDHGA4, PALD1, SFT2D1, NTSR1, ZFYVE28, CUEDC1, ITGA5, ITIH5, DAPK1, PRKACA, SPAG16, GIPC3, MLPH, JAK3, FGF10, CPSF3, RD3, FOCAD, PRKAG2, HEATR3, COG3, KCND2, NFIX, PTPRN, USP20, VGF, ATL3, GUCY1A2, BMERB1, TENM2, REPIN1, ZDHHC7, SEMA4D, FLOT2, IL6R, AHR, MPP3, RALB, SPON1, DOC2B, PSPC1, PIAS4, NELL1, NPAS3, SEC14L5, ARHGAP15, GCAT, PARP14

Column: 40104_2020_442_MOESM1_ESM.xlsx-Table_S7-Unnamed_7
Genes (1867): SLC67A1, GGA2, FRMD5, SYCE3, ICAM3, TMEM94, IRX4, POLN, ANKRD40, AGBL4, RTN4RL2, EBF3, TREH, HOXC4, GADD45B, MMEL1, SUSD4, RAVER2, KATNIP, SNAP47, SLC38A10, NMRAL1, FBXO46, HOXC13, IRF8, GOLGA5, DNAJC24, RADIL, CPNE4, NCBP3, EML1, ZNF304, SAP18, ZEB1, OR4B1, COG7, FADS2, RBM38, IRX1, CHRNG, RALB, KLHL1, PBX4, LYAR, SSTR2, SGCZ, WIPF3, CACNG7, BRSK2, CELF1, GPATCH1, SRBD1, NCOR2, PRRC2B, GAP43, PHACTR1, DRC11L, SEMA6B, NCF1, SLC6A19, ILF3, IL6R, SPAG9, AHR, SMAD7, SLC44A2, CHRNB1, DYNC2I2, CHD1L, CCM2, TMEM129, VARS1, KIF26B, FCHSD2, TENT4A, SHANK2, SPAG1, FAM227B, PDAP1, HLCS, GALNTL5, RAB37, PRXL2B, U2AF2, PLAAT5, ZCCHC14, HDAC4, LRRC56, CEP164, ETFB, MKX, CTLA4, MGMT, ATRNL1, ERMARD, SEZ6, BFAR, PRKACB, UBXN4, USP20, CACNA2D4, CAMTA1, CFAP46, ACTB, NAV1, SOX6, CYBC1, SATB2, SMG6, NEGR1, TBL2, SH2B2, FBLIM1, TTLL8, AACS, FGF12, ANXA6, SUCLG2, SLIT1, PRRC1, PHF21B, UIMC1, BPIFB4, CTNS, CLCN7, PDE4B, ZBTB46, CUX1, BBOX1, TRHDE, TMEM11, FADS3, CLIP3, ERCC2, PHGDH, SPATA20, PSTPIP1, PHF1, TECPR1, GPR156, DNAH11, ADAMTSL1, RIN3, UBE2O, SLC37A3, CPT1C, ANK1, PRCC, MARK4, CISD3, DCUN1D2, TFAP2A, SNX32, GADL1, AKAP1, OR5C1, FANCL, KCNAB1, CADM3, AGO2, ASPDH, GDPD5, GALNT13, SLCO4A1, MT3, RIC8B, PKNOX1, FSHR, MLPH, TRIO, PTOV1, CTNND2, EVL, GABRG3, CPLX1, HBZ, ABI3BP, GLS, CTTN, PVALEF, ABCC1, ENDOV, RETREG3, PARK7, ZNF423, CEP89, SETX, MPHOSPH8, RNF144B, HGF, NIBAN2, RAB7B, CACNA1S, CFAP74, ARL8A, SDR42E2, SAFB2, CTBP1, KIF5A, RIPK4, RPL26L1, RMDN2, FAM117A, FHL2, KYNU, SOX9, STX8, CROCC2, THSD8, SLC39A7, IPO11, GSG1L, CCL21, MET, TUBGCP6, GORAB, LMOD1, GRM1, MAPK12, NT5C, CNTN2, SAE1, SPATA16, FBXO28, KIAA1549, CTTNBP2, ITPRID1, APTX, RNASE1, CNN2, PLCB3, LTBP1, LRP1B, CTSZ, NUDT3, EEF2K, ADGRL1, WASF3, MYMK, MRPL45, SNU13, GTF2IRD1, TMEM59L, GTF3C1, DTHD1, IZUMO2, RANGRF, DNM2, TRPV5, NDFIP1, KLKB1, GPR176, PIAS4, AK8, SMC1B, NBAS, OR11H6, DENND2A, GTF2I, ZC3H4, C17orf113, ARAP2, EDDM13, TBX19, GRAMD4, CEP131, HPCAL1, SLC7A11, PSPC1, CHRND, TP53BP2, BMERB1, COPG2, RDH13, SLC37A1, PRP4K, JADE1, SRCIN1, SPINK5, RNF157, GRB10, RORB, PRKCSH, CDKN1C, STK32C, DNASE1, GNAS, CA5A, ANKLE1, ARHGAP35, AOC1, PRRT1B, MT1A, KCNQ1, NR5A1, NUP58, EDDM3B, CADM2, GSTA1, JAK3, BRI3, RTN2, INTS15, FOXP4, CAPN11, MTG2, ATP4A, PLBD2, NAP1L4, ARHGEF1, PELP1, CACFD1, TECTA, ROBO1, MNAT1, IGF1, IL21R, FBXL14, INTS1, PANX2, TMEM88, SDHB, MRPL49, KLK8, LIG1, CARD11, ARSG, MMP25, AKAP10, PDE6A, DPH6, RAMP1, BCL11A, RHPN2, TBXA2R, ACTN1, LAMC3, VEGFA, SUFU, EFHD1, KMT5C, NUP85, WDR1, TTLL11, WFS1, SCGB1D1, PLSCR1, ARAP3, TNS4, CYB5A, FLOT2, UBE2D4, CDH8, RSAD1, TRIM8, SPECC1, TNIP1, ATG16L1, AANAT, PRKAG2, NR5A2, THSD7B, LUC7L, ITPR3, CCDC152, MYCBPAP, COPS3, KANK2, MBNL2, ADCY3, PLVAP, PPP6R3, GATA3, STAT1, DDX31, C16orf89, SP3, DTX3, CASZ1, NPC1L1, HMGCS2, MGRN1, METTL15, TPGS2, SEMA6D, TNFSF4, TMPRSS6, POR, CXXC5, VAV2, HEATR3, NDST4, QTGAL, PRKAR1B, CCDC42, VSTM1, ZNF783, CD81, RGS7BP, C8orf88, SNX15, GLI2, NKD1, DOCK3, ZMYM2, KCNC1, DOC2B, ESR2, STIM1, EPN2, ZDHHC20, VPS16, FGFR3, JUP, AADAT, ATP12A, RYR2, SLC9A9, TELO2, DMRTA2, TUSC3, AFAP1L1, PHYHIPL, UVSSA, TEK, SHISA5, NSD2, KCND2, KCTD17, SREBF2, RNF216, CARD10, PLCD4, ABAT, PIK3C3, MRPL38, PTPRK, SACS, ATP6V1C2, PEX11A, VAV3, RTN1, NDEL1, KLK1, DPP6, PEX5L, FBRSL1, VPS53, FAM240B, GRM7, TM4SF4, WDR83OS, LMNB1, ZC3H18, RTF2, SLC25A21, ZFR2, LMNTD1, DNAH17, SMG1, KCNIP4, MROH2A, JMJD4, RETSAT, ARL15, BABAM2, PLEKHA4, METTL17, BTBD16, HELZ2, NME1, TMEM100, VOPP1, ZBTB20, ACER3, THAP4, OSBPL10, NR2F2, ASS1, NTM, KCNH7, SLC8A3, ZSCAN25, SGF29, CNTN5, HES3, GLP1R, DLG4, OR4D10, ASCL5, ILKAP, CAGE1, FLT3, STK10, CHRAC1, MOB2, CD79A, NOL4L, UNC5A, CCDC178, RASSF5, RAB29, RELB, DNAJB13, PALD1, SLC38A8, UNC13C, NEDD8, EEA1, CNEP1R1, SNRNP70, SFMBT2, CA11, PDGFRB, DDR2, LPCAT4, TRMU, SLC16A5, GCK, SARDH, ARMC7, LRRC4B, SMTNL2, POLR2F, ATP2C2, CLDN4, ATL3, PCMTD1, DPP3, KIF3C, SLC8A1, PSD2, PTPRQ, COL5A1, AFMID, CUEDC1, SEC14L1, TRPM3, DPYD, DEDD2, PRDM16, WDR5, ASF1B, MYADM, RNASEH2A, FCGRT, BRD1, HMCN1, MTOR, USP42, MINK1, EMILIN2, PLXNC1, PGBD2, SLC12A3, MOGAT2, RAB40B, ABCC2, KCNH5, CSRP1, EIF4A3, SMIM17, PICK1, SLC25A13, AK7, TAFA2, SGCA, ABCG2, SYVN1, CLDND1, PRKCA, OR56A1, PIK3R5, FMO1, GPAM, XPO6, HOXB3, QSOX1, VDAC1, VASP, ZFP62, SLC39A13, COL18A1, ADGRB3, IRX2, MRPS23, PCDHAC2, PFKFB3, EP400, FSCN2, TRIM72, RUNDC3B, TP53, SYNE3, INSL6, TMEM222, TYK2, AXIN1, MIGA1, SLC35F4, MBD5, ADAP1, TMEM108, THBS2, OSBPL2, TESPA1, CAPN1, DNAJC22, EVA1C, PICALM, NPHS1, ITPK1, KIAA1549L, SYT7, SETBP1, RND1, SOX10, HERPUD1, ARHGEF16, COX6A2, DHDH, HBM, DCC, RNF187, MPO, CEP43, SSBP3, LPO, ABCC3, ADCK5, DHRS3, HK3, USP30, NLGN1, HOXA10, KCNQ2, TMCC2, IFT88, PRSS27, TSPAN11, DIO2, PACC1, DAPK1, NOL10, KRT14, MECOM, PPARA, PCGF3, JAKMIP3, ATP23, FANCA, OR10A7, DLGAP1, RPH3A, RGS12, CDH4, GOLGA7, TNFSF18, UNC45B, ERBB2, FAM193A, FKBP6, CHFR, NPHP4, EIF2B3, GHR, TCF3, FEZF2, TMEM53, MROH5, MYH14, SLC22A23, AGAP1, ANGPT1, NRXN1, CUL9, SRP68, DMRTC2, PRSS56, NTSR1, LENG8, SRRM3, CTBP2, CCND3, DNAJB2, ZNF536, C1QTNF1, RFC2, GPR158, ACBD6, GAN, SLC25A42, VSTM2B, FBXL18, INAVA, CMIP, EARS2, KNDC1, PARP4, LMTK2, TMEM242, FILIP1L, SLC15A1, ADD1, PRIM2, PIPOX, DLX2, ADCY9, MGAT1, PLPPR1, NLRP12, SH3BP2, SFT2D1, CCNT2, KLHDC4, NRG3, CYTH3, NRN1, CLSTN1, G6PC1, PXDN, MGAT5B, ZFAND3, DRC1, CELF4, UCP2, ARHGAP5, CHL1, PBX2, ZNF800, ACTG1, NDUFA10, PDIA6, WTIP, PIGL, MAZ, PNKD, ZFAND5, IFT38, CD36, FMO3, RBM17, CD180, ALCAM, HMGXB3, C4orf17, PPFIBP2, TAF4, ABCA7, RNF220, RNLS, SLC26A2, OR52E4, POU2F2, EPHB6, DECR2, GRIK5, SPON1, ADI1, CASP14, EML5, RECQL5, RXRA, DIS3L2, CALY, NSUN4, RHOF, ZNF37A, ASRGL1, INPP5A, CFAP65, FLNC, JAKMIP2, BRD3, SMARCD3, EMC2, MEX3A, HDAC5, GPX4, RBMS3, NEK6, HS3ST2, SMARCB1, FAM135B, CFAP52, LMNA, MTUS2, KRT5, SLC47A1, AUTS2, ALDH1A1, S100PBP, TSPAN9, NPRL3, KLK13, CDK14, CAPN8, NQO2, SLC26A9, SLC26A7, PPP2R2C, NOSIP, IL34, COX4I1, NLRP3, ULK2, PDCD1LG2, SLC38A12, SEMA4D, PHACTR3, RAB3IL1, SYNPR, CCDC85A, DBNDD2, FKRP, BCL2L12, TMEM63A, RAP1GDS1, SAP30BP, LETM1, RGS11, COL22A1, FNBP1, TSPEAR, ST8SIA4, NAALADL2, PSEN2, TPRG1, ENDOU, ATXN2L, GNGT1, IL12RB1, ABL2, TEX14, STK24, BCAT2, PLA2G10, FANK1, PRDM7, TRAPPC9, CYTH1, VPS41, MAST2, LDLR, TMEM212, PIK3C2B, PDE4DIP, FMN1, ROBO2, RICTOR, JAKMIP1, DSP, LMTK3, NARF, CRADD, ABCD4, CATSPERT, SURF6, F10, FAM13C, IL36R, SDK1, KCNC3, SORCS2, CPSF3, KCTD6, BMAL2, SLC4A2, C2CD2, PRR5, HGS, IGSF11, BANP, METTL24, ZNF274, GID8, MLLT6, GPR35, FOCAD, GIPC3, PRKD2, PCDHGA4, FBH1, ZNF592, MGAT3, SYT12, PGS1, EIF3B, RABEP1, CPT1A, SRP9, ARMH1, LRRIQ3, NXPH1, TRPM4, NCS1, DDX23, ARHGAP15, SCPEP1, KSR1, PLCH1, KIF14, JPT1, PTPRF, TBX4, CAMK2B, USP22, FAM53B, EEIG1, NUDT16L1, TM2D3, GKAP1, MYBPC2, CHMP1A, SACK1H, ZDHHC7, ALPL, SPOCD1, OR7E24, CABLES2, AGPAT4, OLA1, FBLN1, DLG2, ZNF329, SCRT1, ECEL1, OR10S1, VGF, PRKACA, SLC39A11, FAM53A, ZFHX3, RRP12, AGMO, TEAD3, ZNF777, ATP8A2, CHD3, PTGES, SBF1, TMEM147, NXN, CYTH4, LRMDA, OR2G2, TCERG1L, TSHZ3, WNT7B, GCSAML, AFDN, DNAJC11, SLC16A11, ARID3A, GPER1, GCAT, DDRGK1, CERS4, MPP3, DESI1, SVOPL, EIF4E2, CIZ1, UBTF, SHISA9, CTSA, FUT2, MAD1L1, APCDD1L, CYP2F1, PGAP1, SLC1A6, C9orf85, LY86, SPTSSB, CHODL, SHH, TG, ZEB2, DHCR24, RGS9, EIF3M, HACL1, NELFA, THSD7A, CARS1, PKN3, MORC1, RTN4RL1, ALOX15B, PLEKHA1, L3MBTL2, PTPRN, WNK2, WDR4, POLE, PPP1R1B, VWA3A, SOCS3, UNK, MSRB3, TIMM17A, TM4SF1, COMMD6, BCL11B, HSPA12B, TRABD2B, PCP2, FAM3B, RALYL, GPSM3, SMYD3, WWC1, RAP1GAP2, EIF2AK1, HOXC11, GPR157, PADI2, CNOT9, PSMB3, PLD6, NRG1, CCDC126, GUCA1B, RAB11FIP3, KMT5B, SSR1, MMP16, SLC12A7, SPAG16, MAN2B2, TTYH2, PHC3, C2, RELA, GRID2IP, TOP3A, CEBPA, VEPH1, SDE2, ARFGAP3, FGF8, NUP188, ADGRB2, CFDP1, RIOK1, HOXA5, GLIS3, FGF17, GAA, CHP2, FAM221A, ITGB4, AHCTF1, B3GALT1, TSPAN18, BAIAP3, RNPEP, LRRFIP1, IFT140, MIPEP, PTPRN2, MMP28, PRC1, CERK, FER, TAFA1, THRA, UBN1, DGKB, NDUFB6, CDYL, IL1R1, TIMM44, FOXK1, RAB11FIP4, SHISAL1, SCML4, CCDC137, LIF, YY1, DYSF, PASK, SLC43A1, AIF1L, SESTD1, CTNNBIP1, RPTOR, TMEM190, CD28, CCDC85C, ANKRD11, RPS5, TRMT6, KLK5, RFX7, SORCS3, TRHR, ABHD12, PLXDC1, TRUB2, RBKS, GFY, TMEM151A, CELSR1, TFR2, GPC6, CAPNS1, SYT9, GBA3, RAC1, SKI, FILIP1, MSANTD1, SBK2, HTT, PLEKHM3, TSC1, UNC93B1, MDGA2, HOXD3, SRGAP3, NLRC5, PRDM12, SLC22A1, ORMDL3, TCF25, UBE2V2, PAX7, TBCD, COG3, HOXB5, CLCA4, CLPTM1, TMEM255B, GPRC5C, OR56B4, HSF1, SLC35E2B, ONECUT3, AGPAT3, HS3ST4, CSTA, RIMS3, KLHL30, TMC5, MED24, PRKRIP1, KCNK3, NOVA2, POLR3H, PGR, MEOX2, MPPED1, DEAF1, CDK3, KLK7, IFT54, ANKRD24, ACVR1B, PGPEP1, AQP9, CTPS1, PDPK1, MIX23, LSAMP, SBK1, BAIAP2, POLR2E, EPS15L1, UROC1, PARVB, ING5, OTOF, EPHX2, PCDH9, CDA, KIAA0513, GNPTG, SUGP2, UNC93A, ANO1, NGEF, ANKRD55, STX1B, CMSS1, KDM6B, RNF115, SFXN4, GINS2, POLD1, TRMT112, WRAP53, ATXN10, GALNTL6, RANBP6, ARHGEF10L, ANGPTL4, STX17, GBX1, ASIC2, MBNL1, CELSR2, WDR37, OXR1, PTAFR, PDGFA, SRD5A2, GBE1, ITGA2B, OR52E5, MACC1, DENND10, CDIP1, MISP, HOXA11, DHX34, KCNH6, GOLGA7B, PHRF1, SPTBN2, GRIN3A, PKD1, MAP3K4, KCTD5, URB1, STXBP1, SPNS3, MIIP, LSG1, WDR93, PRR12, SCAF1, FLYWCH2, NKAIN2, BRSK1, COMT, UXS1, RPH3AL, SLC43A2, SEC14L5, ERGIC1, TLR4, FOXP2, SLC66A3, GUCY1A2, BEST1, ANKRD2, NOTCH2, DNMT3A, UBE2J2, NSMCE1, LRRC7, SCAF4, RGCC, MEF2D, CRBN, ITPA, CCDC196, CDC42SE2, PLTP, CDH15, NUPR1, ZNF473, CFAP61, PRPSAP1, HJURP, BPIFB3, ST3GAL1, GMDS, SLC52A3, DLK1, CES5A, GALK2, SHOC1, BLOC1S6, SEPTIN12, DNAJB6, RPS6KA2, CALCOCO2, MIDN, TEF, PSMC3, TTYH1, ARMC9, STARD3, GRIN2D, MSI2, RBBP8NL, KIAA0930, DMAC2, STING1, CSNK1G2, AMZ1, TOP1, TCAF1, C4orf33, NUB1, ANO3, CRACR2B, ZNF618, MAPK15, IFI30, SUPT5H, ACOX3, ITGAM, MYO9B, HOXB9, ZSWIM9, RSRC1, TEKT3, PITPNA, ZNF205, KLK12, KCMF1, SRRM4, NEXN, KLF7, SLC44A4, PLCG2, SSC5D, MATK, IL4R, INPP5D, WFDC1, TEAD4, NELL1, UNCX, ZNF366, PDE2A, BCAS3, SSBP2, AGER, ASGR2, BECN2, SPMIP1, TXNDC5, FBXO36, TUBGCP3, ALX4, C11orf97, CNTNAP5, TSKS, DPP10, ASTN2, PARPBP, NUP214, ELL, WNT5B, PLA2G6, FZD2, LASP1, EPS8L2, TTC1, EPN3, MROH9, GNB1, NRXN2, DGKD, PEX11G, UBOX5, TULP2, ADGRG5, NEUROD2, EBF1, LRRC25, CDH22, C1QTNF12, LUZP2, RXRB, UNC13D, TMEM125, POMT1, CENPW, UPK3A, KLK14, LITAF, OSBPL5, RPS11, RARA, FMO2, ARHGAP26, EXOC7, ZC3H3, CCDC61, USP53, KCTD16, PEX14, TRRAP, GDA, DRC4, PIEZO1, VPS9D1, ARPC1B, ARPP21, RNPC3, RGMB, INCENP, NCF2, F5, BCAR3, TTC28, SULT4A1, TCF20, CCDC138, PARP14, POLRMT, KCNAB2, TRIOBP, KISS1, PDZD8, CACNB1, CLVS2, GNAT3, DAB2IP, DKK2, ARHGAP23, CLTB, MROH1, MDFIC2, EPHB2, PTK7, MRPL4, RCN3, SPINDOC, HCN1, MDFIC, FAM171A2, PTPRD, POLR2A, GNAO1, OR2S2, TRMT44, PTPRH, EPHA6, NOL4, CRYBA1, THOP1, HMOX2, COL11A2, TNNI3, COL9A3, LAMP1, FBXO47, RASGRP2, SLCO5A1, ATP11A, EBF4, OR52N5, SLC5A10, EGFR, SUN2, DHRS7B, TMC1, STMN3, FGFRL1, IL21, BNIP3, ODC1, IGFBP4, LNX2, DYNLT2, LYRM7, C1orf87, SPG7, THAP3, AREL1, RRBP1, CEP63, SAG, TAFA5, CACNA2D3, SLC17A7, CNN1, ASNS, SYT3, RAI1, CLDN10, SPATA18, LNX1, PRSS33, KCNQ4, NTNG2, ZNF804A, SETD1A, LHX1, GRIA4, KCND3, RNF180, NFIC, IQCK, KIF1A, ALDH1A2, TMEM63B, BARHL1, LRRC71, NCKAP5L, GNG8, VAV1, PCDHB7, MED25, ARB2A, EDIL3, THEMIS, MFAP2, GAK, ZNF250, PGLYRP3, PRKCB, FOSL2, ZC3HAV1L, LGR6, IL2RA, CYB561A3, CD164L2, C3orf70, AP2A2, ZFAND2A, FEV, AKAP19, CNPY3, ITGAL, ZNF622, DDX11, BCAS4, PHF13, SCAPER, UBASH3A, CNTN4, GXYLT2, SART1, PRKCG, UMODL1, PRKG1, PIH1D1, FIBP, SHMT1, XIRP2, BLVRA, FASTK, POMGNT1, PRDM15, MICALL1, HNRNPL, CHLSN, GTPBP1, SP7, APC2, TTLL6, NME7, OR2B11, RNF223, LATS2, ZER1, CLMN, ATP10B, ACSF2, GPR162, TTC7A, COL5A3, ACO2, TACC2, GTPBP8, CNMD, FIBIN, GJC1, TBC1D22A, EPAS1, ITLN2, TK1, LRRC9, WDR62, ZNF606, TCF23, UBE3C, DUSP15, DPYS, METTL4, ACOT7, ZFYVE28, DENND2B, EAPP, IQCE, SPACA6, PTK2, DNM3, STK3, RPL7A, TEKT1, DAZAP1, ALDH16A1, UBFD1, SORCS1, ITIH5, GPR160, TENM2, LYL1, FBXL19, DNMBP, CDX1, DAGLB, GALP, CLDN23, PARD3B, CA10, PNKP, LRRTM3, SCLY, TGM2, MVB12B, SIRAL2, SEMA5A, FGF10, OR6C2, RBFOX1, WLS, PCDH7, SLC25A11, TNNI1, ASGR1, DAPK3, SLIT2, OGDH, DHTKD1, PPP6R2, CLCA1, EVC2, CACNA1I, PRRG2, PRRX1, CAMK2D, LPP, HUNK, ADIG, TRIM3, ADGRA1, ALDH3A1, NPAS1, PLEKHG5, CAPN5, SAMD12, SYNGR1, CDH23, OR1D5, NUCB1, WWP2, SOX8, STAT5A, BEGAIN, ZDHHC4, CCDC125, MACROD2, LAPTM4B, REPIN1, HHLA2, GP1BA, LLGL2, FARP2, NPAS3, ETV1, SCNN1B, IQCJ, TLE3, GABRA1, PLAAT3, SOX13, NXF1, ADARB1, ERC2, ZNF22, FAM234A, MAML2, MVP, SLC17A8, SULT2B1, LIFR, TBX3, TUBG1, PRRX2, NRXN3, ACOX1, AXL, SLC9A3, PTPRE, GSE1, MIGA2, EPS8L1, SLC8A2, APBB1, ADAMTS16, ITGA5, PLXNA2, TMEFF2, SCUBE1, TUB, QTMAN, PARD6B, PKP1, TTLL7, HAMP, LMO1, PDE9A, PPL, GRIP1, GFRA2, SUMO3, TMEM44, KDM4C, FAM174A, MRPL12, PTMA, USP48, PDX1, RD3, INSRR, IGSF10, SNX8, SEMA6A, RAX2, GPBP1, SNX9, LHPP, SMCR8, CSDC2, CAMSAP2, CRYGN, ZNF385B, ACOT4, CACNG3, EXOSC10, PGM5, ENO2, NFATC3, RPGRIP1, NSUN7, DYNC2I1, EN2, KREMEN2, ARHGAP27, WNT6, BMP6, TRAPPC2L, PRDX5, USP10, GRIP2, PITX2, KIFC1, ASIC4, GTF3C2, ANKRD54, SEMA3A, SCCPDH, CACHD1, PPARGC1B, ARHGAP33, TNFRSF19, TAFA4, ATP5F1D, TNS3, RAB3C, FHIT, ATP8B4, B3GNT7, CTNNA3, PTPRS, KAT5, ALOX12B, HECTD4, SLC1A5, SH3GLB2, SYNGAP1, NXNL1, MFSD11, KPNA7, MEIS2, DCAKD, NUDCD3, PMEPA1, RPLP2, STAT3, MYO7A, HROB, TBXT, PRSS36, SLC5A6, ADGRL2, CNNM4, PDE4D, ETHE1, NTN1, PRKCZ, UHMK1, CHRM2, HPSE2, FAM163B, TMPRSS9, MYL11, VRK3, GSDMC, ARC, BCL3, EBF2, TSEN34, TMEM138, ZNF704, OLFM1, ANKS1B, CNTN6, ARAP1, CPAP, CD4, CRISPLD2, PTX4, PPP6R1, CFAP77, PIK3R6, SPATS1, PAAF1, SUCNR1, PJA2, CYP4F3, BLOC1S4, SETD3, PRMT1, MEIOB, LRRC46, SGCD, CACNA1H, ABHD8, MAST3, COL6A1, PPFIA1, UVRAG, TESMIN, ABL1, KICS2, PPP1R14A, CUL3, SYNJ2BP, TALDO1, VPS35L, WDR25, NFIX, KIF21B, CFAP20DC, PMS2, FIZ1, HBB, CCS, RAD54L, JMJD1C, SUN1, NVL, SMOC2, C8orf34, ADARB2, TCFL5, AK6, ZNF623, HMCN2, ITGAE, VIPR2, VWF, PLEKHM1, CAPN2, SLC2A9, GALNT9
